Source: Rummagene, which extracts columns of genes from supplementary tables. Genes are given as human symbols even where the study used another organism, and not in the table's order.

Genes (5): MT1F MT1G MT1X MT1H MT1E
Column: ijms-26-08875.nxml-Table_1-Gene

Paper: PMC12470063
